Paper: PMC11966306
Source: Rummagene, which extracts columns of genes from supplementary tables. Genes are given as human symbols even where the study used another organism, and not in the table's order.

Column: ao4c08725_si_002.xlsx-Sheet1-node1
Genes (104): ADH1C, AKR1B1, AKT1, AKT2, ALB, ALDH2, ANXA5, AR, ARSA, BACE1, BCHE, C1S, CANT1, CASP3, CAT, CCL5, CDC42, CDK2, CDK6, CFB, CFD, CTNNA1, CTSB, CTSD, CTSK, CYP2C9, DHFR, DPP4, EGFR, EIF4E, ELANE, EPHA2, EPHX2, ERBB4, ESR1, ESR2, F10, F2, F7, FGFR1, FGFR2, FHIT, GALK1, GBA1, GCK, GLO1, GSK3B, GSR, GSTP1, HMGCR, HPRT1, HRAS, HSD11B1, HSP90AA1, HSPA1A, HSPA8, IGF1, IGF1R, IL2, INSR, JAK2, KDR, KIT, LGALS3, MAOB, MAPK10, MAPK14, MAPK8, MDM2, MET, MIF, MME, MMP13, MMP3, MMP7, MMP9, NOS2, NOS3, NQO1, NR1H2, NR1I2, NR3C2, PAH, PARP1, PDE4D, PGR, PIK3CG, PIK3R1, PLAU, PLK1, PPARA, PPARG, PTPN1, REN, RHOA, RXRA, SELP, SERPINA1, SHBG, SRC, TGFBR1, THRA, THRB, TYMP

Column: ao4c08725_si_002.xlsx-Sheet1-node2
Genes (108): AKT1, AKT2, ALB, ALDH2, ANXA5, AR, BACE1, BCHE, C1S, CASP3, CAT, CCL5, CDC42, CDK2, CDK6, CFB, CFD, CTNNA1, CTSB, CTSD, CTSK, CYP2C9, DHFR, DPP4, EGFR, EIF4E, ELANE, EPHA2, EPHX2, ERBB4, ESR1, ESR2, F10, F2, F7, FGFR1, FGFR2, FHIT, GALK1, GBA1, GCK, GLO1, GSK3B, GSR, GSTP1, HEXB, HMGCR, HPRT1, HRAS, HSP90AA1, HSPA1A, HSPA8, IGF1, IGF1R, IL2, INSR, JAK2, KDR, KIT, LGALS3, MAOB, MAPK10, MAPK14, MAPK8, MDM2, MET, MIF, MME, MMP13, MMP3, MMP7, MMP9, NOS2, NOS3, NQO1, NR1H2, NR1I2, NR3C2, PAH, PARP1, PDE4D, PGR, PIK3CG, PIK3R1, PLAU, PLK1, PPARA, PPARG, PTPN1, REN, RHOA, RNASE3, RXRA, SELP, SERPINA1, SHBG, SOD2, SRC, TGFBR1, TGFBR2, TGM2, THRA, THRB, TPH1, TTR, TYMP, TYMS, VDR

Column: ao4c08725_si_003.xlsx-Supplementary_File--string_PPI-name; ao4c08725_si_003.xlsx-Supplementary_File--string_PPI-shared_name
Genes (113): ADH1C, AKR1B1, AKT1, AKT2, ALB, ALDH2, ANXA5, AR, ARSA, BACE1, BCHE, C1S, CANT1, CASP3, CAT, CCL5, CDC42, CDK2, CDK6, CFB, CFD, CTNNA1, CTSB, CTSD, CTSK, CYP2C9, DHFR, DPP4, EGFR, EIF4E, ELANE, EPHA2, EPHX2, ERBB4, ESR1, ESR2, F10, F2, F7, FGFR1, FGFR2, FHIT, GALK1, GBA1, GCK, GLO1, GSK3B, GSR, GSTP1, HEXB, HMGCR, HPRT1, HRAS, HSD11B1, HSP90AA1, HSPA1A, HSPA8, IGF1, IGF1R, IL2, INSR, JAK2, KDR, KIT, LGALS3, MAOB, MAPK10, MAPK14, MAPK8, MDM2, MET, MIF, MME, MMP13, MMP3, MMP7, MMP9, NOS2, NOS3, NQO1, NR1H2, NR1I2, NR3C2, PAH, PARP1, PDE4D, PGR, PIK3CG, PIK3R1, PLAU, PLK1, PPARA, PPARG, PTPN1, REN, RHOA, RNASE3, RXRA, SELP, SERPINA1, SHBG, SOD2, SRC, TGFBR1, TGFBR2, TGM2, THRA, THRB, TPH1, TTR, TYMP, TYMS, VDR
